Paper: PMC9883129
Gene lists read by software from the paper's tables and supplementary files (Rummagene). Names were converted to human gene symbols, whatever the organism studied; row order is not kept.

Column: 10389_2023_Article_1822.nxml--Code_name
Caption: The study sample consisted of health professionals who had never been vaccinated against COVID-**1**  Main characteristics of participantsK1K2K3K4K5K6K7K8K9K10K11K12K13K14K15K16K17K18K19K20K21K22K23K24K25K26K27K28K29K30K31K32
Genes (21): KRT1, KRT10, KRT14, KRT15, KRT16, KRT17, KRT18, KRT19, KRT20, KRT23, KRT24, KRT25, KRT26, KRT27, KRT3, KRT31, KRT32, KRT4, KRT5, KRT7, KRT9
